Paper: PMC12453585 (part 2 of 5)
Gene lists read by software from the paper's tables and supplementary files (Rummagene). Names were converted to human gene symbols, whatever the organism studied; row order is not kept.

Column: elife-96713-supp3.xlsx-BetaT2D-DEGAS_upper_20_vs_lowr-Gene_symbol
Genes (1518): KLHL28, LSM8, ATP2C1, AKR1A1, JTB, COX5B, PARL, TPI1, RPL26L1, LGALS3BP, PDS5A, FBXO30, LRRC41, CELF1, GMPPB, ZNF385D, PTS, CCDC28A, CDC42EP4, RPLP1, PAN2, ACTN1, SEMA4C, CCNC, DNER, SNX9, CLDN12, PRCP, CRYL1, NF1, H2AZ2, CTNNA2, RPSA, VAMP3, ARHGAP44, ZBTB4, NPY, ASB9, IARS1, LRRC61, SSBP1, TIMP1, DDIT3, RCAN2, PPM1K, ATPAF1, MMRN1, RPL30, PSD, GAPDH, STX3, PFN1, TUBG1, RPS18, COX4I1, PLEKHA6, CEBPG, EMC8, CDIP1, SCG3, CLSTN3, CD151, FAM53C, TRIR, DGUOK, SYNE2, GNS, LIN7C, PPM1A, C2CD4B, LGALS8, SPATS2, PLOD3, EID1, NET1, CFL1, IDS, FAM91A1, MAPT, MLXIPL, RPL14, TM9SF2, RTN3, CIAO2B, KDM5D, NDUFB2, ITFG1, PTPRN2, TUBA1A, YIPF5, SEC11A, ATP5PF, PPP1CC, NTPCR, DHRS7, TUFM, POLR2L, REEP3, KIF5C, PRR13, PDHA1, MGST3, DPM3, PCMTD2, RPL37, SNRPG, SORL1, SERPINA3, RPLP2, PCDHB16, PSMA3, PERP, PEMT, VKORC1, SHOC2, IMP4, BTG2, TAX1BP1, TRIB1, GOSR1, KRT10, ATP5MG, ERH, INO80B, RIN2, ECE1, ZNF395, SH3BGRL2, AGPAT2, CTBP1, COX7B, GANAB, MTCH1, APP, SARAF, NBPF3, EMP3, WDR82, MTERF4, RTN4, TUBA4A, KCNK16, DIP2C, DDX1, TCEAL4, CYSTM1, C1QBP, INS, OAT, BHLHE40, GM2A, LMBRD1, ATP1A1, RPL18A, TBCB, KCND3, PRELID3B, TMEM176B, LRRFIP1, STMN3, HEXA, MRPL20, NFKB1, H4C3, HACD2, BCL6, ATP6V0E1, GOLM1, CABP7, MRPL34, ID1, NDUFS6, MYOM1, COX6B1, ACLY, BCAP31, TRIAP1, MT-ND2, PPP2R2A, TNPO2, RIIAD1, RAC1, ACBD6, ETS1, CNBP, SLIRP, CAMLG, HLA-E, FYTTD1, DSP, TRNP1, HSPA1B, ANKRD46, ERO1B, MAML1, SRM, PHIP, TMEM109, NEFM, U2SURP, AP2M1, COX6C, AKT1, HADH, ANXA6, C9orf78, TMEM163, KDF1, OBSL1, ZNF322, WNT4, NPTX2, SCARB2, FKBP5, CNGA3, TMEM59L, RACK1, UBQLN1, CNTN5, HDLBP, ARHGEF12, UVSSA, PCSK1N, WEE1, AMPD2, CEBPD, POLR2H, METTL25B, CDKN1A, CAPS, GMEB2, CTSZ, RYBP, IGFBP3, PSMD14, AUH, TICAM1, CDV3, TCEA1, PSMC5, AGT, MRPL41, CDIPT, ATP6AP1, MFF, TMC4, MAN1C1, LDLRAP1, PDCD6, NDUFS3, TLE5, MMP24OS, CNOT9, ATP6V1F, CFDP1, EIF5A, RALGDS, OLFM4, PGRMC2, UNC5CL, C2CD4A, PRPF6, STMN2, YWHAZ, SUSD1, STAMBP, LSM7, BACE2, ATP1B1, ITGB3BP, KCNK3, ST8SIA3, DDOST, GNL3, KIF5A, MAP1LC3A, OGT, MAP3K5, HSPA8, SYT17, ACTB, ALCAM, SF3B4, H2AZ1, COX8A, ATP5MC3, SERPINA1, GALC, PLCXD3, MAT2B, MAPKAPK3, ITPK1, NAMPT, PTPRN, NDUFB6, PSD3, SURF4, PRKAR1B, PGR, NDUFA1, ATP5MJ, GPD1L, KANK1, KCNMA1, ELOVL1, DGCR2, UBB, PLEKHB2, CRTC2, UBL5, AMPD3, SPAG7, PGAP4, NSA2, IQSEC1, TMEM147, GLRX2, KISS1R, LAMTOR4, SLC15A4, DCUN1D4, DDIT4, CSNK2B, COX7A1, NFATC4, NAV1, ABHD14B, TXN, RNF103, SLC39A1, APEX1, SOX9, DDR1, ANAPC11, RHOQ, AK4, CDK19, ST13, PSMA7, PGD, TCF25, PPP1R1A, CLPS, MRFAP1, ARPC5, ZNF121, CAPZB, CHRAC1, PLA2G1B, ISCA2, LMCD1, FITM2, DDX5, SLC17A6, GTF3A, RPL7A, ZFYVE27, KDELR1, C5orf24, POMC, NUAK1, PSMA5, SIX3, ABHD2, NPLOC4, AKR7A2, SMDT1, SOD2, RPL15, SEC61B, SLC30A8, ATP5PD, CRY1, TRO, AHDC1, CRABP2, MED24, CDH1, DNAJC30, FUNDC2, ANAPC13, SRD5A1, CHGA, TALDO1, RTCB, MT-ND5, SLC39A6, ACAT1, MDH2, PIP4K2C, HERPUD1, COPE, IFT74, RBM10, CLDN4, PDIA4, GPR107, DAP, TVP23B, ATP5F1E, RPL28, NECAB1, GSTM3, LCN2, TMX4, NUB1, RPS17, UBA1, CALY, CERK, NDEL1, SRF, PCSK1, GAD2, RPL19, MT-ND3, BLVRB, REG1B, DNAJC1, TRIB3, ST14, C19orf53, NDUFA13, INHBA, SEC23B, SLC45A3, DCTD, PPP1R3C, AK3, OCIAD2, UTRN, NSMCE1, MIDN, GHITM, PDXDC1, FARSA, GNAS, HIF1A, MACIR, PTPN3, SGCE, PDGFB, UBA3, C8orf76, NRP2, GDF15, RPS19BP1, YIPF4, PI4KB, FKBP4, TMEM41B, CIAO2A, ZYG11B, ARF1, OST4, CALCOCO1, MLF2, UNC5B, DNAJB11, SMIM12, GUCY1B1, GEM, SSR4, MORF4L1, CSDE1, PLXNB2, YIF1B, SYF2, TAPBP, RALA, SLC30A9, SLC7A5, MSN, PSMC3, SATB1, NPC2, RNF167, TFF3, PREB, CLIC6, DUT, MAN2A1, HIGD2A, PSMB3, RPL41, PNRC2, LDLR, SUSD4, PSME1, STK4, POU2F1, SMOC1, THAP11, SLC29A4, HSD17B12, PSMD8, SLC25A3, USP11, RPL5, RPS28, CANT1, BIRC2, CADM1, NAP1L5, ARCN1, PABPN1, MOB1B, TM4SF1, MRPS15, PPP1R15A, NAA38, GADD45B, SPRYD4, SAMD1, PRKCD, ZBTB20, ARSA, NENF, TBC1D9, UGDH, PSMD5, CHURC1, ALDH1A1, FAM174A, ATRAID, SMPD1, RPL12, ACADSB, CHCHD1, TMED7, ANXA7, EIF1B, CHCHD2, RHOG, EIF4B, PCLO, NDUFB4, TIMP2, CRIP2, PCGF5, SPEN, SKIC8, VPS29, CIRBP, ELAPOR1, DYNLRB1, MED27, PDE3A, UBE2B, CHCHD10, PPP2CB, EVI5, MPC1, BLVRA, ABHD3, STT3B, PCNP, TUBGCP2, COX7A2L, TLE2, SERBP1, MSI2, NDUFC1, GRAMD1A, BRI3, PSMD10, BAG6, MTRFR, RPS12, IGFBP4, SH3BGRL3, NPDC1, TSSC4, RPL10A, DIPK2A, NOP10, KDELR2, APLP2, TMCC1, CD200, TGFB1, CLSTN1, PURA, MARCKS, SMAD9, SOCS3, DNAJA1, TOPORS, H2BC21, ATP6V1A, CAPNS1, PRMT2, DR1, MARCHF8, P4HB, AP1AR, KCNH2, STXBP1, SLC8A2, TRMT9B, SYBU, COPS3, PLD3, DEPP1, GMPR, TMEM14A, RETREG2, TMEM59, EXOSC6, CLDN3, ITM2B, DPP6, NAXE, RPS13, HLA-A, SMG9, RASD1, TMEM70, LIX1L, OAZ1, FXYD6, DCTN1, CAB39, PDAP1, OTUB1, ZNF407, ITGA3, ARL2, CXXC5, GAREM1, SDF2, ZNF414, VPS13C, THUMPD3, DYRK1A, SMCO4, CRYBA2, ZNF165, SPG21, HSD17B10, PELO, RPS19, UBE4A, ALG3, PCP4, QTRT1, ZNF652, PEPD, ADAMTSL2, CLIP1, RPL18, BCKDK, KDM5A, IVNS1ABP, RHBDD2, MDK, GNL1, G6PC3, VWA5A, TCERG1L, ATP9A, ID3, APEX2, PRSS23, ARPC1B, DIP2B, PRPF19, WSB1, EMC7, IFI27L1, STX17, PSME3, ZBTB45, IFI6, YRDC, SOX4, EI24, TOB1, JPT1, HDAC2, ZSCAN18, CPNE3, TMEM63C, TXNL1, WARS1, KIAA1191, TERF2, ARPC2, SDHAF2, SAR1B, GABARAPL2, SAT1, PLOD2, SYNGR3, DSTN, PSAP, ALDH18A1, PSENEN, MIA2, RTF2, ELOB, FBXO7, UBL4A, SCAMP3, IQGAP1, LRRC10B, VCP, PSMD11, SDK2, FAM76A, SDK1, CHN1, DNAJB9, S100A11, GPATCH4, HIPK2, MRPS34, ECEL1, GRIA3, SNU13, F11R, PLIN2, COX17, SPON2, SEMA4B, PFDN2, TUBB4B, CORO1B, F3, PCYT1A, MPP1, TXNRD1, CD5, SLC2A3, NSFL1C, GNA13, ATP5ME, TRAFD1, PRSS22, GLUL, CNRIP1, ATG3, TMED10, AP2B1, TMEM138, SCAMP1, CPA1, VOPP1, RAP2B, SPP1, PPL, TRMT112, ATG2B, ERLIN1, COX14, CCDC92, NMRK1, PRKACB, POLR2K, HEPACAM2, OSTC, UBE2D2, SPCS3, WDR13, GOT2, SSR3, DDX3Y, GRAMD4, MEF2D, ATP5MK, ATP2A3, SHISA5, RPS25, RPL32, TCTA, PPP3R1, PEBP1, EIF3G, POLR3GL, PER2, PRSS1, PRKAG1, PCDH17, FSTL4, MYCBP2, WBP11, CBFA2T2, COPS5, ARL4D, CHD1L, CERS6, HSPA5, RNF128, SPINK1, THBD, ABL1, CHMP2A, SYVN1, MTUS1, FLNB, USP22, CEP170B, ATF6, PSMD13, SLC29A1, SLC25A5, YKT6, ACADVL, ATF4, SLC6A6, ATP5F1B, PRRC2A, MCTP2, LDHB, FAR1, MT-ND4L, ARRDC3, ATP6V1E1, CAMK2B, EIF4G2, SLC25A22, JAK1, ETNK1, RDH10, TSPAN2, CELA3A, COXFA4L3, RPS27, RPS4X, ADCYAP1, AARS1, TMEM8B, SNX27, AMZ2, YIPF2, PCK1, NPAS2, ERO1A, RPS20, PEA15, PTP4A3, RPL22, GABARAPL1, GLCCI1, HSPD1, GRN, NKX6-1, SUGP2, BET1L, ZSWIM7, ABI1, C12orf57, RAB7A, SST, FUCA1, HLA-B, TUBB2B, SF3B2, TTR, SLC25A1, PTPRS, PPT1, ATP5MF, SHB, NOP16, CSNK1E, IFITM3, YPEL3, PCYOX1, STX18, WNT9A, UBE2G1, CMTM6, RDH14, PAM, CHPF, CAP1, RPS2, UQCRQ, CHMP4B, DNAJC3, U2AF2, YPEL2, C17orf58, MXI1, FFAR1, GRM4, ZMYND11, CYB5A, PPY, SEZ6L, TNS3, POLR2C, PPA1, BABAM1, ARF6, CMTM7, PSMB1, LITAF, COL6A1, CDC42, COPG1, BNIP3, TMED2, GTF2E2, TTC8, MYO6, SULF2, ARL4C, LAPTM4B, RPS6, ARMCX2, QSOX1, HES1, OSBPL10, SSRP1, RPL35A, RPN2, MGAT4A, PCBD1, KIF5B, SLC3A2, UBE2QL1, DHRS3, PDK3, THNSL2, NDUFAF3, NARS1, COX7C, EXOC3, CHTF8, RPL34, NDUFS8, SCGN, UBA6, COPS7A, MAP1A, CITED2, PNRC1, AEN, RAB5C, FAM171B, SVIP, PEX16, VWDE, AEBP2, GPRASP2, RARA, PSMB7, VWA1, RASGRF1, ANAPC16, GREB1, LURAP1L, GNB5, C1QL1, RPL31, HM13, DPM2, ACAA2, SESN1, SGSM3, MLIP, HNRNPC, TNKS2, PEF1, RTL8C, PPM1H, RPS24, PPM1B, TMEM176A, SURF1, AFDN, IBTK, SYNJ2, FIZ1, CCNY, CDKN1C, NDUFAB1, MARK1, FTL, KRT8, RAN, UFM1, CPB1, LRP10, TFRC, ATP6V1H, CD59, LSAMP, NACA, LUC7L2, SIL1, SIPA1L3, SCG2, IDI1, TMSB4X, EIF3H, FKBP11, SELENOW, HMGN1, PTTG1IP, CNOT7, FOXA2, ZFAND2A, VDAC1, DAZAP1, SLC9D1, COA3, SLC25A39, C2orf69, PSMB5, HSPE1, PPP1CB, MT-CO1, RPH3AL, PDLIM1, RGS16, ELL2, PEG10, LARP1, MACROH2A1, IGBP1, CISH, NFKBIA, STARD4, NDUFA3, PFKP, BMF, SIK2, PNP, COL27A1, RTL6, SERF2, NDUFB9, TCAF2, MDH1, TMEM60, IFI27L2, MT-ATP8, ANP32A, RFNG, B4GALT2, MRPL49, BCL7B, UNC5D, SYT11, MATCAP1, MMGT1, ALPK3, PLBD2, SOCS1, TCEAL3, IGFBP5, HSP90B1, ENTPD3, RPL13A, ODC1, EIF3F, TNFRSF12A, GMPPA, EEF2, ACAD9, PYCR2, MRPS21, SEZ6L2, RPL38, CCSER2, FDFT1, ACTG1, TSHZ2, HLA-C, DPYSL2, SELENOS, ABCA1, ECPAS, SYT14, SLC35B1, RIMBP2, ADM, NUPR2, RSRP1, MZT2B, UBC, MGST2, ARFGEF3, SLC7A2, SMARCD3, GADD45G, ETFB, RPS4Y1, EMC4, CTRB2, RFX6, SYNGR4, FGF12, N4BP2L2, RRM2B, DDX24, TRMU, TCF4, RPL27A, ATP5MC1, CALU, TUSC1, KIDINS220, ACVR1B, RETREG1, APOL6, TSPAN9, TIMM17A, NRDC, RGL1, SQSTM1, EIF3I, VMP1, WSCD2, MRPL42, MAPRE1, ATXN1L, PALS1, JUN, TMEM108, SDCBP, WDFY2, NUCB1, RABAC1, LTBP3, ENY2, TMEM14C, UQCC5, RGS4, GRB2, TPP1, CLN5, ARL5A, MAGED1, SEPTIN7, BCLAF1, UTP18, MLLT11, CCNI, MPV17, SEMA5A, HSP90AB1, ENO2, SAP18, BRK1, TOMM7, SLC35A2, TMEM258, YBX1, CDK5R2, MAL2, VAT1L, PBXIP1, CD276, TMEM230, NKX2-2, EIF5, UCP2, SLC2A11, ANP32E, RHOBTB3, SLC37A1, RNF181, MBOAT7, ADA2, POFUT4, PRDX4, CPLX1, SCCPDH, PPP3CB, GAMT, SRP14, NDRG1, FTO, EIF1AY, IAPP, GSTO1, RBKS, PBX3, NT5DC3, SNRNP27, GPRC5C, SLC22A17, MYO1D, ARLN, C6orf136, C1D, ULK1, CTSF, MRPS23, RLIM, TNS1, DYNLL1, BCAM, RANBP6, ACTR10, CCDC126, RAD21, SUPT6H, KLHL2, RASSF4, AP3D1, MANF, SMIM14, ASNSD1, HSPB1, ST3GAL1, PDIA3, ARF4, BZW2, MT-ND1, IGSF1, NDUFB7, NDUFA6, ZNF451, GOLGA7, SOCS2, NRCAM, RNPS1, KIF26B, NR1D1, RAB6A, BOLA3, PCED1A, CIBAR1, RPL35, NALF1, USP9Y, ZMAT3, C1orf122, UBFD1, RAB21, NIPSNAP3A, PITHD1, NCAM1, RNF4, UBE2I, HTATIP2, ATOX1, PITPNA, CPA2, SOBP, SFR1, CTSB, SPTSSA, GPD2, TENM3, SREBF1, PLCH2, STEAP3, ATP6V0D1, THRB, HNRNPM, FKBP2, BROX, RPS7, DUSP5, TRIM26, ZDHHC2, ETS2, GPRASP3, CDC50A, TXNL4A, PSMC4, MIEF1, SHISAL1, WLS, PVR, GCA, TMEM132D, CST3, UBE3C, ATP6V0A1, RPL10, TENT5C, BET1, MOGS, KIFC3, RAB1A, PFN2, PSMB2, SNX12, NR3C1, SNX7, ATP5F1A, RSU1, UBA52, B3GNT5, GCNT4, MAFB, RPL39, MANBA, PKD2, TCF3, MATCAP2, PRUNE2, DNAJB1, POMP, CD81, XPO1, NEURL1, RNF7, NT5C3B, EEF1B2, ZNF579, COPS6, LAMTOR1, SAR1A, SNRPN, SNRNP70, SDF2L1, CNIH2, DDX21, WDR45B, VAMP8, DNAJC5, TMUB2, CYCS, FAAH2, TSPAN5, PHPT1, HDGF, GCG, SERPINI1, PLPPR2, DHRS2, RPS14, TMCC3, LDOC1, CEP57, NEUROD1, SYNPO, FAM162A, TRIM9, ZNHIT3, UQCR10, FBXO34, FLII, HDAC9, LMO2, NDUFA12, DAD1, FAM120A, RPS3, NIPSNAP2, TARS1, FOSL2, FTH1, RPL37A, TGM2, RRP15, VGF, MT-ND6, ADGRG1, SPCS1, TNFRSF21, WBP2, NBAS, CHD7, TSC22D1, PSMB6, TPM3, PCSK2, GPX4, TBC1D22A, CACFD1, FICD, PPP2R1A, ENOPH1, THOC7, SCN1B, SFTPA1, ASCL1, SEC22C, HNRNPK, EGR1, ORMDL2, SERP1, SAFB, STAT3, CHLSN, RPS27L, CANX, RIMS2, PIN4, TIMM17B, RAP1A, FLOT2, TRAPPC3, MT-CO2, IL20RA, DDX23, REG1A, COPRS, CTRB1, P3H3, ZNF428, VPS26B, PRSS2, NMB, PPME1, LSM5, DCXR, CTSD, CELF4, EPB41L3, GALNT10, SRP19, DLK1, NDUFA11, TSPAN13, TMEM164, FAM241B, EIF3K, LRPAP1, COX16, TSPAN3, RALGAPA1, SNX5, ABHD12, PARM1, PAPSS2, GPX2, SMARCA2, BUD23, SUN1, SLC17A5, SYT7, C12orf75, RAB14, PLEKHG3, MRPL33, MAFF, UQCC2, CFAP97, CXCL8, B4GALT3, CPD, FOXN2, HINT1, DUSP22, ANXA5, THYN1, RPL36, FBL, ARMH3, NOL3, PFKL, SEC14L1, ARFGEF1, NANS, CNDP2, PRDX2, RPL3, CHORDC1, TUG1, UBE2R2, MEAF6, PJA2, DCTN2, HOPX, ELAVL4, STX16, PTPRF, AURKAIP1, GPM6A, RTN1, ANTKMT, NLRP1, PPM1L, ICA1, PRDX1, MAFA, TMEM64, HNRNPAB, SNRPC, BCAT2, TMEM38B, PNLIP, RBP4, KRCC1, PARVA, PRDX6, FOXP4, GOSR2, EEIG1, MYO3A, RPS15A, PAK3, SPINT2, JUNB, HSPA1A, FNIP2, CDK2AP2, MICOS10, CIB1, COX5A, EDN3, PGK1, SRPRA, ZC3H7A, SNAPC3, CNIH1, LAMP1, EPAS1, CCT7, BTG1, PFKFB2, LMO1, GOT1, TWF2, CLIC1, COMMD3, VLDLR, CETN2

Column: elife-96713-supp3.xlsx-DEG_80_high_vs_mid_low-Unnamed_0
Genes (445): MAN2A1, TMUB2, RPS19BP1, CDC50A, SSR3, NEFM, DPM3, OSTC, SHISA5, ASCL1, MT-CO2, BABAM1, TRIB1, GOLM1, SPP1, YPEL2, NDUFA6, SEMA4B, BCL6, MAFB, ZNF395, NUAK1, GPRASP2, CELA3A, SH3BGRL3, TOMM7, CHCHD2, AKT1, CADM1, RPL38, TBC1D22A, COL27A1, NPC2, TMEM14A, C17orf58, CD59, SOX9, NENF, GRAMD1A, CABP7, C2CD4A, LRRC10B, NUCB1, RASD1, HSPA1B, CPB1, CNIH2, CRIP2, TGM2, KDELR2, ARF4, MAFA, TMEM258, NKX2-2, RPS13, HLA-A, ETS2, RPS14, SCARB2, CIB1, GCG, ECE1, LRP10, DEPP1, MRPL34, SERPINA1, MAN1C1, TNS1, LAPTM4B, ENTPD3, ATP5MK, RPL30, PCDH17, COX7B, POLR2K, EIF5A, MT-ND5, ALDH18A1, RPS4X, ELAPOR1, SLC29A4, PFKP, ATP5F1E, RPL19, MLXIPL, ATP1A1, RHOBTB3, ANXA6, GNS, PCBD1, BHLHE40, DPM2, PREB, IAPP, IGFBP5, DUSP22, TIMP2, PRSS22, ANXA5, VWA5A, PDIA4, RHOQ, PCK1, ABHD3, SCG3, RGS16, GNL1, PTPRN2, PDIA3, PPA1, GAD2, RPL39, CFL1, PDGFB, TTR, COX5A, CDKN1C, S100A11, APP, HSPB1, CDKN1A, TMEM138, PNRC1, ARPC5, WDR82, SST, ATP6V0E1, RPS4Y1, MDH2, OBSL1, TXNL4A, LRPAP1, SCN1B, VDAC1, APLP2, SYNGR4, HLA-B, ID1, PSMB5, CD81, FTH1, MGST3, RPL35, CHGA, PSMB1, HADH, AP2B1, AK3, PPP1R3C, MT-ND3, MANF, CDK5R2, DHRS7, SLC30A8, PSMA3, SRPRA, PTPRN, CTRB1, MDH1, SOBP, C2CD4B, SRP14, SLC15A4, ZFYVE27, DDX5, DYNLL1, HSD17B12, USP22, IL20RA, OAT, SYT7, SCG2, MRPL20, EI24, SNRPG, PBXIP1, SMARCD3, EMP3, CTSZ, NDUFB2, CIAO2B, CAPZB, ALCAM, DSP, AK4, SDF2L1, RTL6, RPL14, DNAJB1, PTP4A3, DDR1, POMC, SHISAL1, GREB1, PLOD2, NDUFA3, STXBP1, CITED2, HSPA1A, ERO1B, RPS25, TNS3, LGALS3BP, P3H3, KCNH2, COPG1, PLA2G1B, COX6C, HLA-E, FUCA1, AGT, SOD2, SMARCA2, NOP10, FOXA2, SEZ6L, KIAA1191, SLC25A5, JUN, AMPD2, VOPP1, RPS19, CAMK2B, HLA-C, HERPUD1, CTSB, ERO1A, BCL7B, RTN4, RPL3, PRSS23, SYNPO, BMF, ATP5MC3, ABHD12, RTCB, ADM, ARL4D, RALGDS, B4GALT3, SLC39A6, RPL37, CYCS, MAP3K5, CDH1, CERS6, RPL36, ZSCAN18, TSPAN13, GRIA3, RPS18, JUNB, SPINK1, RPL31, TCERG1L, MRPS23, NPDC1, PSMD11, REG1B, RPS7, PGK1, PRSS1, STAT3, DNAJB9, SPON2, SYBU, TMEM59L, PRSS2, ANXA7, CLDN4, ANAPC11, CEBPD, SNRNP70, PAK3, ETFB, C1QL1, PTPRF, CLSTN3, ACTN1, SLC35B1, TXN, FSTL4, TMEM176B, ELAVL4, GNAS, BOLA3, BACE2, OST4, ODC1, BNIP3, TRIM9, CHD1L, WDFY2, ECEL1, LMBRD1, DIP2C, FNIP2, REG1A, WARS1, GADD45G, CDK2AP2, CELF1, ATRAID, MRFAP1, PRR13, SIL1, AARS1, SEZ6L2, KCNK3, ETS1, MXI1, SIX3, RNF128, TMEM176A, SLC22A17, SDHAF2, PPT1, SOCS1, INHBA, FTL, MT-ND4L, MT-ND6, ANP32A, THBD, VKORC1, ZBTB4, HINT1, SERF2, ATP5MC1, RNF167, ATP2A3, HNRNPAB, SEC23B, RPL10A, DUT, RABAC1, ACTB, VAMP3, NKX6-1, DYNLRB1, CDIP1, IFI6, PIP4K2C, DLK1, ATP6V1A, SMOC1, GLCCI1, SELENOS, ATP6V0D1, SLC7A2, CPA1, SEC61B, SLC25A39, PCP4, ATP6V1F, PLXNB2, FBXO7, ENO2, PPP1R1A, CHMP2A, POLR2L, BTG1, RGS4, CLN5, TSPAN3, RETREG1, CPD, RPL13A, PEG10, IGFBP4, GHITM, TUBB2B, PCYOX1, PIN4, TRIB3, ADAMTSL2, ACTG1, TRMT112, MCTP2, LDLR, GRN, PFKFB2, ETNK1, CXCL8, MYOM1, SOCS3, MRPS21, ITM2B, PCSK2, MT-ATP8, PERP, NDRG1, NPY, ABL1, ALPK3, PFN1, RIMS2, TLE2, UFM1, PSMB3, HSPA8, UGDH, EPAS1, C12orf57, SLC7A5, PSMA7, RPL32, RPLP1, PBX3, TOB1, RPL35A, FAM171B, UNC5CL, HSP90AB1, CLPS, MT-ND1, ARHGEF12, CTSD, TPI1, CMTM6, EDN3, UBA52, PPM1K, LAMP1, IQSEC1, COX14, RPL27A, CTRB2, SARAF, KRT8, RASSF4, NMB, GABARAPL1, VGF, DDIT3, DPP6, LDOC1, IGFBP3, MDK, TPP1, PHIP, VWA1, PAPSS2, CNDP2, ARLN

Column: elife-96713-supp3.xlsx-BetaT2D-DEGAS_50_vs_50-Gene_symbol
Genes (669): ANAPC11, ARHGEF12, STIP1, ZFP36, RASSF4, RBM25, CERK, STT3B, ADAMTSL2, TRIB3, SST, PCYOX1, CTSD, NR1D1, COMMD3, ISCA2, RPL28, SEZ6L2, ARHGEF9, UQCC5, NDUFA1, CDKN1C, CHD1L, SOX9, JUND, STXBP1, RGS16, SPP1, VAMP3, FTL, PTPRF, VMP1, SLC24A2, NDUFA3, HSD17B12, TUBB2B, SEMA4B, RPL38, ST8SIA3, RPL23, KDM5A, EZR, DDOST, TCF4, TOMM7, BACE2, RPL36, SLC15A4, IAPP, C12orf75, PSMA7, USP22, ODC1, SEC61B, CNDP2, MAN1A1, TNS3, KIAA1191, C2CD4B, SIX3, BMF, CABP7, FOSB, NDUFAB1, SERP1, BRK1, ANXA11, SETX, GAD2, TMEM14A, LDOC1, AKT1, RPL32, FBXO34, RALGDS, HLA-A, CHD3, PGK1, PFKP, MLLT11, PAPSS2, TXNL4A, ANXA6, RGS4, SCARB2, MDH1, ATP5MG, CTSZ, TM4SF4, CSNK1E, COA3, AGT, FAM174A, MYOM1, REPIN1, NDUFS6, CD276, LRP10, TPT1, GPAA1, VPS29, SPTBN1, PNRC1, TIMP2, VWA1, HERPUD1, DDR1, SCG3, RPLP2, CNRIP1, ARF4, SERPINA1, MAN2A1, PPM1K, CIB1, PCP4, PPP1R1A, VWDE, KIDINS220, ATP6V0E1, UNC5B, PTPRN, COX5A, IP6K2, PCM1, LGALS3BP, POMP, PTPRN2, CHGA, MGST2, HTATIP2, ARFGEF3, OAT, CDK5R2, KCNMA1, RPS4X, ARL2, YPEL2, C12orf57, RPLP1, FSTL4, TGM2, LMCD1, PSMA3, MRPS34, MT-ND5, GABARAPL1, CITED2, NUAK1, MT-ND6, UBA52, COX8A, NDUFB3, ZFYVE27, RYBP, GRK3, KRT10, PLA2G1B, CTRB2, TPI1, MDK, HSP90AB1, SYT11, GSN, IFI6, HOPX, LIMCH1, PPL, SF3B5, EEF1A2, MIA3, ETFB, ACTN1, TM9SF2, KLHL9, RIN2, SF1, PCSK2, ATP5F1E, PCBD1, RPL3, SMARCA2, GADD45G, SPCS3, CIAO2B, LSAMP, CPA2, DAAM1, PRMT2, PPP1R3C, SERF2, GHITM, RPS15A, NANS, RPS27A, INS, CAB39, COX14, OSTC, NENF, ACTB, P3H3, RIMS2, ATP5F1D, MT-ND3, CAPZB, ARLN, SEC11A, ACADVL, SLC7A2, GNL1, HLA-B, RTL6, DEPP1, CHMP2A, EI24, MANF, PITPNA, WSB1, MRFAP1, GNAS, SUN1, PSAP, KIF5A, APP, RPS13, GCH1, MRPS23, TMEM176A, GPX2, HEXA, LAMP1, IL6R, PRSS1, CTRC, SLC29A4, NDUFS3, ENO2, RPL35, SLC22A17, SMOC1, ATP6V1E1, ITM2B, UBL5, HADH, SORL1, SLC35B1, RPS12, CDC50A, CEP57, ABHD2, PLOD2, FNIP2, SCAMP3, ORMDL2, IL20RA, SNX12, PPA1, CPB1, EGR1, SF3B2, TAGLN2, SMARCD3, MCTP2, COX7A1, DSTN, CDIP1, UFM1, IGFBP5, U2SURP, HSD17B10, HPN, GCG, ST3GAL1, SPEN, NLRP1, RPL10A, SCN1B, NDUFC1, PPT1, SEC23B, ITPK1, ELAPOR1, FAM53C, PDCD6, RETREG1, NUCB2, UNC5D, GNS, AHDC1, SMIM30, MGST3, DTX3, IRS2, PDHA1, DYNLRB1, SUSD4, TMEM176B, ENTPD3, PSMB2, BMP5, SYNPO, UCHL1, SRP72, GSTO1, PRR13, KIF5C, OBSL1, TPP1, SLC25A5, LRPAP1, DNAJB9, RTN4, CLN5, PSMB1, SSR3, NRDC, SLC39A1, TMEM245, ARF1, DPM2, PBXIP1, COX17, PITHD1, EXPH5, PCSK1N, FNBP4, ALCAM, SEZ6L, POLR2K, GPRASP2, CLDN4, RPS7, HSPB1, TMEM59L, NISCH, CLSTN1, CDH1, SLC7A5, SELENOW, GRIA3, ERO1A, BOLA3, NDRG1, QSOX1, TCERG1L, PFN2, IQSEC1, SYNE2, SNRPD2, SOCS3, NSMCE1, CTRB1, NDUFA6, DLK1, RGL1, OCIAD2, DGUOK, PPP1R15A, SYNGR4, MRPL33, SLC25A39, FKBP11, PSMB3, IFI27L2, GOLGB1, PRKAR1A, PCDH17, MAFF, SUMO3, DGCR2, WNT4, RPL13A, RNF181, TXN, ARPC2, CD59, VOPP1, ZSCAN18, SPINK1, VAMP8, NPC2, PIM3, TNKS2, ATRAID, HDLBP, SERINC1, GPR107, BTG2, MRPL34, MAN1C1, PEMT, PRSS2, MT-ATP8, SERINC3, ECEL1, PEG10, PPME1, ITGB8, SOD2, STMN3, TMX4, PRG4, CHMP4B, PLD3, COX6B1, TRIM9, SATB1, GCNT4, TIMP1, LDLR, REG1A, SDF2L1, MXI1, SCG2, C9orf78, VMA22, SLC17A6, KDELR2, GCA, AMPD2, CELA3B, DAP, MEAF6, ZNF292, IFI27L1, APLP2, PTPRS, CADM1, TCTA, RPL7A, DPP6, RABAC1, THBD, H4C3, FUCA1, IFITM3, PSMD11, RPS17, OST4, ID1, VGF, RASD1, IGFBP3, HSPA1B, ATP5MJ, UNC5CL, RHOBTB3, ATP5MC3, CPD, ATP5MK, RDH14, VWA5A, RPS25, GADD45B, TRMT112, HSPA1A, VKORC1, PSENEN, UBE3C, MPP1, TSPAN13, JUN, BHLHE40, BLVRA, MSN, UGDH, CYCS, TUBB, SLC6A6, SYT7, CAMK2B, HSBP1, CNIH2, ACTG1, TRO, EMP3, GC, GMPR, SGSM3, CLPS, SPON2, NEFM, BAG3, CFL1, DNAJB1, ATP1A1, RAC1, NUCB1, RBP4, TENM3, EPAS1, FAM120A, RPS19, MBOAT7, ATP5MF, TNS1, MRPL20, DHRS2, JPT1, ATP2A3, ITGA1, SERPINA3, ABHD12, CTNNA2, PCMTD1, PAM, HILPDA, ATP1B1, MRPS21, C1QL1, EIF1AY, ATP5MC1, POMC, TALDO1, GRN, DAZAP1, LAPTM4B, RPL10, SPCS1, HLA-C, TMEM147, PHIP, ADCYAP1, TRIB1, ADA2, ETS2, TMED9, ATP5PF, NPY, SLC30A8, KMT2C, ZBTB4, CELF1, COX6C, COPRS, PRSS23, CPA1, PRSS22, EIF5A, SHISA5, CALM3, PDIA3, MLXIPL, SELENOS, RPS6, CMTM6, BCL6, DPYSL3, NCAM1, PDAP1, YIF1B, SRP14, NDUFB2, NPDC1, SCGN, GPX3, CSNK1D, ATP6AP1, SRP19, PSMB5, RPL35A, TPPP3, NDUFB4, SEC11C, JTB, SNAPC3, DGKB, CHGB, CD81, ECE1, PEX16, KCNK3, SOX4, MLXIP, CPLX2, CRIP2, HINT1, SAP18, GMPPA, DPM3, MAPK13, RPS29, DSP, MACF1, VDAC1, PDXDC1, TZMP1, PTP4A3, TSHZ2, GRM4, CLSTN3, UQCRQ, RPS14, TOX, POLR2L, LCN2, GREB1, CTSB, ALPK3, KLHL41, RHOG, GOLM1, ZC3H7A, WARS1, STX1A, SOBP, REG1B, CERS6, PFKFB2, NF1, RPL31, TRNP1, TMED10, TMEM258, STK4, SIL1, RPL11, RPS4Y1, HNRNPH1, KDELR1, RPL12, RPL30, SPRYD4, EDN3, MPC1, RPL37A, FOS, RPL37, SH3BGRL3, SHISAL1, PFN1, KCNH2, UCP2, TFF3, S100A11, JUNB, C1D, MSI2, ITGAV, NDUFB1, GLCCI1, DDX3Y, BTG1, OTUB1, HLA-E, INHBA, PSMD8, SOCS1, PTTG1IP, KLF10, SLC25A3, ATP6V1F, KMT2A, ABCC8, ADM, SEL1L, SPIN1, RIIAD1, RPL14, CLDN12, CELA3A, RTL8C, STAT3, PLXNB2, N4BP2L2, SNRPG, PSMB7, TMED6

Column: elife-96713-supp3.xlsx-DEGs_50_high-Unnamed_0
Genes (117): RASD1, SERPINA1, RGS16, CLDN4, CPA1, NDRG1, TGM2, POMC, TUBB2B, RPL10A, AGT, CAMK2B, GNS, NEFM, ID1, GRN, PCSK2, SDF2L1, HLA-B, SYNGR4, SEC61B, GAD2, REG1B, HSPA1A, C2CD4B, PAPSS2, DNAJB1, PSMB1, ELAPOR1, SIX3, CPB1, RPS13, TIMP2, HINT1, HSPB1, MGST3, DDR1, RHOBTB3, CLPS, C12orf75, DHRS2, CTRC, DLK1, SPON2, SST, INHBA, ACTB, APLP2, SHISAL1, COX6C, RPS19, PLA2G1B, PLOD2, SYNPO, CDKN1C, UBA52, RPL14, MLXIPL, DEPP1, SRP14, PEG10, IAPP, SYT7, MSI2, MANF, EMP3, CHGA, CELA3A, SLC29A4, HLA-A, EPAS1, ECEL1, CNDP2, HADH, MT-ND6, JUNB, HSPA1B, RPL30, CITED2, HSD17B12, RPL32, PLXNB2, COX5A, MDK, RPL37, SLC7A5, LRPAP1, CTRB1, FSTL4, CELA3B, C1QL1, TMEM258, PRSS1, BTG1, SERF2, RPS4Y1, EGR1, THBD, SPINK1, SCARB2, ETFB, RPL35, SOD2, SPP1, ALCAM, IGFBP5, VGF, REG1A, KCNH2, CIB1, CTRB2, DYNLRB1, PPP1R1A, PRSS2, PCP4, ACTG1, FOS
